Paper: PMC5823742
Source: Rummagene, which extracts columns of genes from supplementary tables. Genes are given as human symbols even where the study used another organism, and not in the table's order.

Column: v1.xml-Table_1-Gene
Genes (14): P2RX1 P2RX2 P2RX3 P2RX4 P2RX5 P2RX6 P2RX7 P2RY1 P2RY12 P2RY13 P2RY14 P2RY2 P2RY4 P2RY6
